Paper: PMC4506436
Gene lists read by software from the paper's tables and supplementary files (Rummagene). Names were converted to human gene symbols, whatever the organism studied; row order is not kept.

Column: 12864_2015_1707_MOESM9_ESM.xlsx-lrtM3_T12PvCPbon00001FC2x-Genes
Genes (202): ADORA2B RFC3 G0S2 HBEGF SRGN PDZK1IP1 IL7 CD82 MECOM CXCL10 EGR1 EBI3 MEFV VNN1 DEPP1 DUSP10 SGPP2 PRIMA1 STARD10 CGNL1 CLMN PRDM1 CTSS MAN1A1 BIRC3 TNFAIP2 BHLHE40 IFIH1 ANKRD1 LIF CFB SAA1 GRIA3 BDNF SOX9 ZNF121 C6orf141 CXCL8 C3AR1 HEPHL1 SLC39A8 KLF2 LAMA3 DUSP5 DUSP2 USP54 FOSL1 NOD2 CXCL5 TAP1 EFNA1 PTPRZ1 IL1RN MGLL DPP4 PI3 SQOR SLFN13 FTH1 GBP2 OLR1 FBXO2 FRAT1 SLAMF8 CD70 SFXN2 ITGB8 KPLCE TNFAIP6 EMP1 MAK16 DMBT1 PIGW MMP9 PDGFB AEN RNF144B MAP3K8 FOSB SOD2 TNF CPAMD8 DMC1 ASS1 C1orf226 MSC UNC13A PIK3IP1 SPTLC3 DRAXIN CXCL6 TNNI2 DCLK1 ARRDC2 FAM111B PTHLH PTGER4 NFKBIE PTPN22 FOS IFFO2 TCIM GPR37L1 REM1 CLDN5 PNRC1 IL32 TNFAIP3 CCNE2 PLA2G4C XRCC2 LUM CXCL1 HES1 SERPINA1 IQGAP2 EGR3 LYPD3 SPRY4 MREG CLEC4E GBP4 NT5DC3 COXFA4L3 YPEL2 CDC6 IL11 COL8A1 ABTB2 NINJ1 SAA2 KRT6B SERPINA3 NFKBIZ SH2D5 SLITRK6 C1QTNF1 IL6 DUSP16 PDGFRL BRIP1 RNF19B IL7R A4GALT IKBKE SEMA4A CSF2 NOS1AP STX11 SLC7A2 MTSS1 SLPI DISP3 PSMB9 IL4I1 SEMA7A HSD11B1 DUSP6 CD274 GAS1 RRAD MCM10 CCL2 MXD1 CARD14 PHLDA1 SNAI1 RDH16 IRF1 DTX4 NGF SERPINB3 BMF NFKB2 KBTBD8 SOCS1 RELB HDAC9 KYNU CXCL2 TLR2 PTGS2 WFDC2 CXCL3 AQP9 IRAK2 NFKBIA CNKSR3 TYMP SERPINB4 PLCB2 LTB MRGPRX3 PCDH9 POLR1G ZNF100 SCNN1G CDCA7 TNIP1 SLC20A1 ICAM1 ZNF792

Column: 12864_2015_1707_MOESM9_ESM.xlsx-lrtM3_T12PvCPbon00001-Genes
Genes (267): SERPINB3 ORC6 CARD14 NOS1AP STAT5A TIMP3 A4GALT DISP3 SERPINE2 DMBT1 DUSP6 UNG ITGB8 ACKR3 SAA2 EFNA1 ELAVL2 LIMD2 EDN1 POLR1G STX11 PLA2G4C PSMB9 ICAM1 PNRC1 CXCL5 FANCI EXO1 FBXO2 ASS1 MMP9 REPS2 GPR132 APBA3 DMC1 SAA1 GBP4 GAS1 CLMN NT5DC3 UNC13A SCNN1G IL7 PI3 PTGS2 RFC3 REM1 SPTLC3 KLF2 BHLHE40 PAICS GBP1 MAN1A1 CSRNP1 KYNU MEFV DTL COA7 XRCC2 PCDH9 BTN2A2 SLAMF8 MAK16 FUT1 CXCL10 RNF144B TCIM IKBKE SGPP2 CXCL1 LAMA3 EGR1 FTH1 FRAT1 IER2 EBI3 MCM6 ZNF792 LETM2 PTPN22 SLFN13 DUSP16 PRIMA1 MECOM TRAF1 PHLDA1 CDC6 PTGER4 TSEN2 EMP1 PTPRZ1 DPP4 BDNF DENND3 MCM10 PDGFB LYPD6 CCNE2 SFXN2 CD82 TMEM97 SLC7A2 MSC HSD11B1 HES1 CAMKK1 ADORA2B TNF MAP3K8 DUSP2 GBP2 TPRA1 GBP5 SOD2 COL8A1 WDR43 ABTB2 IFFO2 RRAD PDZK1IP1 EGR3 FOSL1 MRGPRX3 ARHGAP18 TAP1 OLR1 LYPD3 MGLL GPATCH4 NINJ1 USP54 CLEC4E KPLCE CLDN5 CTSS C1R CGNL1 SNAI1 ANKRD1 CPAMD8 IFIH1 SOCS1 CD55 IL6 CXCL2 MREG MTSS1 SERPINB4 IL11 PLCB2 IL32 TLR2 HBEGF PRDM1 GINS1 WDR76 SLPI SLITRK6 TNIP1 COXFA4L3 DUSP10 SPRY4 IRF1 RAD18 ARRDC2 C3AR1 NET1 SQOR CCL2 TNFAIP2 CXCL6 C1orf226 NFKB2 DUSP5 NFKBIZ PIGW TNNI2 DCLK1 BIRC3 KBTBD8 NGF EFNB1 MAT2A IQGAP2 HEPHL1 SLC20A1 SH2D5 KRT6B PRIM1 TYMP LYAR CDC25A MCM3 SLC25A37 WFDC2 POLE2 IL4I1 PLD1 CD274 GPR37L1 AEN FAM111B GRIA3 RNF19B PIK3IP1 NFKBIA PDGFRL G0S2 SERPINA3 CNGB1 CDKN1B SEMA7A NOD2 CDCA7 C6orf141 BRIX1 FOSB SEMA4A ZNF121 LIF IL1RN CXCL3 C1QTNF1 PTHLH FOS KCTD11 CSF2 ALOXE3 IRAK2 DKC1 YPEL2 CXCL8 DRAXIN CNKSR3 AQP9 BMF HDAC9 LUM SERPINA1 BRIP1 SRGN DEPP1 CFB PSMC3IP STARD10 PPARGC1B ZNF215 PARP12 SOX9 DTX4 CD70 RRM2 IL7R LTB ERVMER34-1 TNFAIP3 MXD1 NFKBIE HELLS VNN1 SLC39A8 RELB ZNF100 NIP7 TRMT6 RDH16 TNFAIP6

Column: 12864_2015_1707_MOESM9_ESM.xlsx-lrtM3_T12PvCPbon01-Genes
Genes (515): ICOSLG PRIM1 PSMB10 DTX4 MARCHF3 B3GALT4 DUSP6 GPR176 FAM111B TNF ZNF695 C1R KLHDC8B ZNF675 PDE4D KRT6B TRAF1 CDKN1B KLHL24 BMF TNFRSF9 FOS ZNF441 TPRA1 TNNI2 SLC39A8 SRGN LTV1 STX11 ZNF850 AKNAD1 CLMN DTX2 DPP4 SPTLC3 STRIP2 SGPP2 INSC PSMB9 CSRNP1 SFXN2 ENOSF1 PPAT DENND3 SLAMF8 DEPP1 EVI2B MMP3 MCF2 FANCB DRAXIN ADORA2B PDZK1IP1 PIK3IP1 RHD MCM8 DNAJC9 ZNF85 DDX11 RAD54L BTN2A2 LUM BDNF MXD1 CCNE2 CD55 ASS1 CEP78 TRIM16 CDCA7L NFKBIE GPR132 NUAK2 ZNF367 IQGAP2 LCE1C SOX7 PDE4DIP SLCO2A1 PTGER4 CDC25A SLC7A2 FBXO6 SLC25A37 TNIP2 TNIP3 APBA3 YPEL2 FTH1 KDR MARS2 HYAL3 NTN1 IL6 ACTBL2 NRG4 BRIP1 ADAT2 NIP7 RPGR TCIM CLDN1 ADORA2A TMEM204 ICAM1 IFI44L TSR1 ZC3H8 F3 FBXO2 PLCB2 SPRY4 RNF19B TYMP NOD2 P2RY6 TLR2 NOS1AP KCTD11 MCM2 SEMA7A SOD2 SLC20A1 LTB DUSP16 ARL4A SQOR ABAT PTRH2 PAICS A4GALT CXCL11 KCNQ5 ABTB2 CXCL5 CLIP2 GBP1 CLEC4E FAM110C IL1RN DDX21 BTN3A1 CPAMD8 DUSP4 SLC2A6 NFKB1 MMS22L GAS1 RHOB POLR1G HMGB3 PRR3 FAM216A SERPINE2 BRIX1 OLR1 WDR76 C6orf141 THEM4 TNIP1 TRIM47 URB2 PRDM1 FOSB NDUFAF4 VNN1 IL4I1 ORC6 NOP56 CDC7 MEI1 HEPHL1 GMNN CARD14 ARHGEF26 N4BP3 LYPD3 PANX1 E2F6 SCNN1G HELLS MAP3K8 CDCA7 ZGRF1 SLPI HPDL UNG YRDC SOX9 ALOXE3 SEMA4A CNKSR3 DKC1 PRIMA1 CGNL1 KYNU SERPINA1 PDGFB E2F1 TNFAIP2 GRPEL2 SELENOM EGR3 PINK1 HDAC9 ROBO4 LETM2 DMC1 EFNA1 EFEMP1 NGF FBXO32 IL36G NOP16 MCM10 GRIA3 COL8A1 FANCI THUMPD2 LTBP1 WDR43 CPAP MRGPRX4 MEFV RASGEF1B PSMC3IP CSF1 TFEB SMPD2 CXCL3 PTGS2 ARHGEF16 RRM2 CTSS COA7 ARRDC2 PUM3 RELB IL32 IL7 IRAK2 USPL1 IL7R RIGI DPF1 IFFO2 ACO1 SLC38A4 CENPQ RHBDL2 NOLC1 CCNG2 RAD51AP1 ANKRD1 BHLHE40 IFIH1 ERVMER34-1 C1orf226 DST IRF2 SERPINB4 EFNB1 NASP LIMD2 CXCL8 RRAD ATAD5 E2F7 CD82 CDC6 METTL1 MCM6 TIMP3 TNFAIP6 NFKB2 UNC13A CXCL10 MPZL2 REM1 CCL2 KRT7 MMP28 HLA-C CFB DSCC1 FANCD2 TMEM97 IER2 TMCC2 AQP9 ARHGAP18 CNGB1 IDI2 BEST4 WDR3 PTHLH SUSD6 PCDH9 CXCL6 FIGNL1 LYPD6 STAT4 SLITRK6 DMBT1 THBS1 SAA1 ZNF215 FRAT1 IL11 NIPAL1 CLIC3 CAMKK1 BARD1 HSD11B1 CENPU TNC DNA2 PLK4 BIRC3 NT5DC3 DCN ACSS1 KLF2 CD274 C1QTNF1 STARD10 PNRC1 WFDC2 PHACTR3 ZNF436 APOL6 TSEN2 EXO1 RAPGEF5 EXOSC2 DDIT4 PI3 SLC25A25 EMP1 OPTN POLE2 TMEM102 LAMA3 SERPINA3 ZNF107 ZNF121 TOE1 ARL4C AKR1C2 PHLDA1 PTPRZ1 C3 IL23A IVL RWDD2A SERPINB7 ZNF829 TRMT6 PARP12 PTPN22 PCNA PRSS8 MMP9 MECOM FLT3LG CSF2 C1S SH2D5 EGR1 TNFAIP3 SERPINB3 LIF TTF2 DLC1 AASS MGLL TLE1 GBP2 ELAVL2 NUP35 MCM3 EDN1 EPB41 CCDC80 G0S2 FANCA SH3TC2 CC2D2A PNN PDSS1 POLD3 PLA2G4C MRGPRX3 COXFA4L3 GPCPD1 VRK1 HAPLN3 MTBP LCP2 ZNF480 CYLD PIGW PLCB4 MSC IGFBP3 UNC5C CDA TAP1 RGS2 MFNG IL15 ARMC9 USP54 CLDN5 NFKBIZ NINJ1 CHAF1A SETMAR GPATCH4 DLX1 FBXO44 DUSP5 HLA-F ACKR3 MAT2A IKBKE LBH SKA3 EFNA3 WLS AMPD3 MYSM1 EDNRA PPARGC1B RFC3 TMEM130 IRF1 SKA1 FUT1 CLSPN HLA-B RDH16 CD70 EBI3 SLFN13 SQSTM1 MARCHF1 C3AR1 GINS1 ORC1 MCM4 CXCL1 TMEM132B DISP3 PLD1 AUNIP PIGV HES1 PDGFRL LMO3 GPR37L1 DUSP10 ZNF485 MAK16 RRS1 RNF144B FOSL1 LCE3A LYAR NEIL3 RAD18 ZWINT FOXQ1 CXCL16 ZNF100 MAN1A1 DUSP2 KLF10 GPD2 CXCL2 MTSS1 KBTBD8 SRSF6 PADI1 KPLCE MAML3 DCLK1 AEN SRSF5 HBEGF BLM SOCS1 SNAI1 GBP4 LAMB3 STAT5A REPS2 MTFR2 XRCC2 ITGB8 NABP1 SAA2 NFKBIA SLC16A7 GBP5 SWT1 ABHD11 SRSF7 PLEKHH2 ZNF792 DTL MREG NET1 DDIT3 DDX55

Column: 12864_2015_1707_MOESM2_ESM.xlsx-CPvCM_pv00001Bon_FC2x_UP_ONLY-Gene_Names
Genes (1352): POLM RTTN RNF122 FBLN5 DPYSL2 CRLF1 FSTL3 TTYH3 LIPT2 ITGA11 PLPP4 SARDH TNFRSF12A AEBP1 PODNL1 SLC2A10 KPLCE KCNMB4 DNAH17 TNFAIP2 SLC38A4 MICAL1 FARP1 POSTN PRDM5 NAT2 GPX8 PAEP P3H4 UNC13D ALOX5AP PTPRK NTNG2 CTSS PAPSS2 ABL1 RHOBTB1 CRELD1 KRT7 MFAP2 LAMC2 SERPINE1 SNAI1 MSANTD3 FPR1 PDLIM7 AMTN CCDC71L CC2D1B NFKBIZ LEF1 NPTXR CSNK1E LVRN HAS2 PEAR1 P4HA3 CTSZ MYRF FOXL1 SEC23A IKBKE TUBB6 PCDHB12 NXPE3 SLC25A34 BDNF DNAH5 AMOT ZNF333 NAV1 YIF1A NCF2 FADS3 IL18RAP HOXC9 ANKRD1 HMGCS1 PPFIA4 PRSS23 KRT86 RWDD2A PARVB LAMA1 COL12A1 DNAJB5 ITPKA LHX6 FKBP10 PRR16 MMP14 PTPRJ GALNT15 ADGRA2 DUSP1 PTPRN QRFP KCNG1 MYDGF HHIP SLC46A3 VASH2 DUSP23 P2RY6 PFKP CDHR1 TMEM82 TP53I3 STON1 NEGR1 CHST2 PLPP5 FAM171A1 EHD3 NR2F1 GNG4 GBP5 VLDLR PDGFRA SEC61G BAMBI QSOX1 HOXB3 ACAN ZNF821 LTB PLVAP PNMA1 TOX2 SETBP1 LRP12 LOXL3 DMBT1 BEST1 ACAP1 SMAD7 FN1 MSN AGMO HOXA11 SLAMF8 ZBED2 TGFBR3L DAW1 LGR6 MAPK12 NEXN SAMD11 CAVIN3 RNF175 TNIP1 GCLM CRIM1 CRY1 SLC2A6 HMCN1 ABCC2 ITGB3 FADS2 PNP ARHGDIB TBX3 GOLGA7B TOM1 PMEPA1 P3H1 PDGFRB SOCS2 SLC43A1 CDK6 TGFBR1 CCDC170 SYT11 NLRP1 NT5E PCOLCE NOX4 ZNF175 S1PR3 TBC1D1 FLT1 DKK1 CSF2 INSC RFTN1 MEIS3 IGFBP4 SLC22A4 NFE2L3 SLC38A7 CDK5R1 SDC3 WNT5B PCDHGA11 FEZ1 SH3KBP1 CHST11 ADAMTS3 LYPD6 DGKI ARHGEF25 RPGR MAN1A1 NRIP3 IL1R2 ZNF391 GPR68 CXCL3 ITGA5 LSS GFPT2 NSG1 ANKLE2 DAAM2 BTN2A1 GNPNAT1 CTTNBP2 ARMCX3 TLR9 OLFML3 PIK3CD ARHGAP31 CD163L1 SAMD4A FOXD1 GAB2 CPPED1 NFATC2 GALNT14 CHRNA3 HOXB4 ATP8B2 ACHE RELT PEA15 HERPUD1 SLC39A10 COL1A1 WNT3 FZD4 GRIK2 PCBP4 PKN1 SLC45A3 SOX4 CNTNAP1 MFGE8 DKK3 CAVIN4 PRCD TNC HSPA5 ADAMTS6 MPP3 CLMP ETV5 ZEB1 ZNF792 C1QTNF1 ITGB2 IQCC PRDM8 GNG11 APCDD1L SLC4A8 DLX1 NT5DC2 LHFPL2 SEC61A2 SELENOM ZC3H12A BMP6 CLIC3 CDC6 MVD SLC29A1 MEDAG FHL3 BPGM SHISA4 CAMK2N1 DIXDC1 SP5 CXCL8 SLC16A2 PCDH12 GORAB NOX5 HOXC8 PLCXD2 FBN1 CALR ASL NOL4L SPANXC NCK2 FAP RTN2 TFPI2 RPS6KA2 BEAN1 LIMS2 STEAP1 GSDMA HHIPL1 PORCN ALPK2 LPAR1 UBASH3B TGFB1I1 LBH TCF7 SLC22A17 AP1M1 GREB1L TMSB4X SLC4A3 TMEM200B FHOD1 FABP4 TCEAL3 DHCR7 PMP22 RAB31 GSTO1 HSD11B1 TNFSF12 GJC1 TIMP4 RASA3 PREX1 CTXN1 CALB2 MYL7 TPM1 CAMK1G GUCA1B TREM1 SEC24D ZNF441 ARHGAP40 COL4A1 GPRIN1 SHROOM2 RBMS3 P2RX5 PDZK1 ACTN1 DOCK2 WNT5A TMEM132A IGFBP3 FLRT2 GDF6 SPEG MMP11 ABCA4 MAF LATS2 ICAM1 COL22A1 RBM24 BMERB1 CORO1A NLRP3 DLG4 ETS1 KCTD11 CADM3 GPR176 TMEM44 KLHL17 ROBO3 IGFL3 GNAZ ACTBL2 COL13A1 FKBP11 CCDC136 ITGB1 GPX3 SH3RF3 MFAP5 MCRIP1 C1QTNF2 PRSS53 DNAH10 PDIA5 CTHRC1 MAGEH1 RTEL1 REM1 PDE2A FGF2 PLCB2 EMP3 PEAK3 TACC1 HSF2BP ILK KHDRBS3 IVNS1ABP GPR173 VPS18 SERPINE2 SPON1 STK10 UNC13A STEAP2 LMCD1 DLGAP4 COL5A1 DDR2 CAPRIN2 DCBLD2 TSPAN5 FKBP1A ITGB5 HPCAL4 TMEM121 SOX30 CCDC63 NFATC4 SNAPC1 VEGFC SNTA1 FCRLA SLC8A1 PDPN PRLR MATN3 ABLIM3 VIM RGS17 MAPK4 PPP2R2C LPXN TNF SLC2A3 SH3BP5L CDC42EP2 EDNRA TIMP2 ANO1 PGM2L1 EFEMP2 DOCK11 HOXC11 STX2 ETV4 RHOH TMEM98 SSR3 TGM2 SPRED3 SV2A CDH2 HAPLN3 INSYN2B HOXC6 POPDC1 SIK1 CAMK4 COL4A2 FIBCD1 C8orf58 IDI1 FOXS1 QPCT VGLL3 CHRNA9 SMURF2 SLC25A37 FBLN7 KIF26B DEGS1 PCED1B KLF12 VSTM2L NTRK1 OSCAR CHSY3 ID1 PVR DTX3 COL15A1 DRD2 HOXB8 RNASE7 KLHDC8A MEI1 MAP2K1 EDN1 TUBB3 GATA2 NUMBL MFAP3L ST3GAL6 AMIGO2 OAF NGF SLC13A3 IGF2BP1 DISP2 COL6A3 TBKBP1 NFKBIE IL1R1 ENKUR SAMSN1 CD96 TRAF5 NCAM1 RHOB CHST14 MSMO1 LIF CDH4 PLEKHO1 PGBD5 RABAC1 JUN CALHM2 TAGLN RHOU FICD RET CFL2 ZCCHC24 NACAD HECW2 TLCD2 AMOTL2 ABR CGB7 SCARF2 LZTS3 IL18R1 ABCC4 BEND6 RECK FNDC4 OPN3 ZNF71 NNMT ARMH4 AP5Z1 CDYL2 DCHS1 PAQR8 LPIN2 FBN2 HSPA13 GPR4 HTRA1 FAM228B LDB2 PRICKLE2 SLC13A4 CXCL2 SOCS3 IL33R TBC1D16 PROSER2 E2F1 XXYLT1 MRGPRX3 NUCB2 PALM2AKAP2 KCNE4 FBXL7 BMP1 ZNF555 GRAMD1B KIF7 LPCAT1 SACK1A SMTN HMGA2 SPRY4 GAL NKD1 CYP26B1 LRRC8C TGFB1 FZD2 PIK3IP1 CMTM3 SUN3 BMP2 MTHFD1L LCE3D NME4 MICAL2 LAMB3 TBX19 ATP13A2 TMEM176B CEP170 FOXF2 MDK LOC728392 PAPPA L3MBTL3 DAPK3 CYGB PCDHGA5 TCF7L1 PSMD2 NUAK2 FADS1 FOXE1 CAMK2N2 DENND2A CD59 CGB8 KIF3C GLI2 RDH11 FERMT2 NAT14 SHROOM4 CNGB1 TPST1 ARID5A CARD11 NDST2 KCTD7 SRPX2 FRMD4A MLLT11 CORO2B GOPC DBN1 PPP1R3B RCN3 TOX USPL1 DPYSL3 HS3ST3B1 ZNF697 NINL MMP19 TLR2 SLC39A13 TMEM132B TNFAIP3 ZNF469 TMEM263 FSTL1 CABLES1 ZBED8 MAP1B HMOX1 COL27A1 LIMD2 MMP17 GPR143 TIE1 ADARB1 F2RL1 ANPEP CRMP1 RASSF4 ZNF319 FAM20C GALNT16 ANGPTL2 HEYL MME GNB4 SCN1B SHISA9 RBPMS MYOM3 CSF3 CDH13 LMBR1L ASPHD2 PDGFC APBB2 COL5A2 DACT1 DPF1 PRUNE2 TTLL11 HOXB9 CYTH1 PPM1M DCN ACKR1 CFAP45 STX1A RAB11FIP5 CD151 TGFB2 SPRR2G FLI1 DNAI1 SH2D2A PYCR1 CLDN18 ADAMTS16 TSHZ1 KANK4 WTIP FUT4 FOLR3 HS3ST2 NFATC1 MPRIP CCIN ROS1 KCTD17 FGF13 NATD1 ALAS1 TRIML2 PDE4A MAML2 CBX2 ACKR3 CFAP58 VEPH1 SLC39A8 FMNL3 COL6A1 MANF GRK5 DTL TMSB15B KCNJ15 MVB12B STARD13 ZNF627 GPC4 SLIT3 CGB5 ANXA5 SAMD14 TIPE3 CCND1 KIAA1549L MARCKSL1 GMPPB SYNPO TRPA1 DCLK1 JHY ETV1 KDELR3 FAT3 CERCAM IGFBP7 IL11 GPA33 NRCAM EID2B SLC19A2 GAB3 GNA12 CSF1R CLCN6 GCNT1 PGM3 RASD2 ECSCR PDE6A UAP1 ARFGAP1 MYL2 DAP PRR5L SRPX MTUS2 GPSM1 ATOSB STARD8 EBI3 ZNF354B ZEB2 FBXO17 PGBD1 PLEKHN1 HYOU1 DCBLD1 TGFBI TMEM214 ADRA2A GJC2 PLXND1 SPOCK1 MRAS CCNE2 BHLHE40 LCP2 SH2D4B HABP4 CREB3L1 TYMS FRMD3 HACD1 CHST10 ANXA6 CLDN14 ZSWIM3 TRPM3 SCRN1 CLCF1 SGCB DUSP3 PID1 APC2 TMEM59L MESP1 RAMP2 COLGALT1 RIPOR1 MAMDC2 ORAI2 PCDH9 TRIP10 FAM43B FAM219A GLIPR1 BATF3 SAXO4 ALDH1A1 MAP6 THY1 LASP1NB HEY1 ATP8A2 HOXB6 HDAC9 SNCAIP PLCB4 LHB XYLT1 TSPAN18 MPDZ ARHGEF40 ESM1 EVA1A CFAP184 JCAD BIN1 RFX2 PDLIM3 TCF19 PDLIM4 MCAM JPH2 TMEM156 SMARCA1 GPR132 SURF4 CALU AP1S2 PCDHGB7 SPACA6 XBP1 KLF17 MLPH CD274 ARMC9 PRKD1 HSP90B1 RAB44 CLEC5A VAMP1 INPP4B MGLL POU2F2 ITGAV IKBIP TRPC1 HRH1 ELK3 SH3BP5 PLA2G4C CCDC62 MARCHF4 STC2 SCG5 IL24 FRZB TLR4 SDK2 ENG GPR3 DZIP1L HEPHL1 LHFPL6 ZNF775 CMTM7 ARRB1 PHLDB1 CCDC80 BMF NEDD9 SLC26A2 IL32 SLC35E4 GDPD5 ADAMTS9 CPNE7 PRKACB SMIM29 PTGIR CHML FCGRT RAI14 DENND11 CLSPN ULBP2 NAMPT NMNAT2 TNIP3 VNN1 RAPSN SPHK1 PCDHGC5 MAGED1 GREM1 PERM1 CALD1 IL1A HOXB2 CYP24A1 B3GNT9 B3GALT5 INHBA SLC9A5 MGAT5B SPARC MUC12 BEND7 PGGHG GPR161 CCDC40 CACNA1C INSRR ADAM12 BCL2A1 BICC1 SDK1 FXYD5 CXCL6 NKX3-1 MYL9 KRT34 DAB2 GRIA3 ARFGAP3 PHTF1 CCDC184 MAPK8IP3 BRF2 ST6GALNAC6 FRMD6 FSD1 BMPER MPP4 MSC TPM2 POFUT2 LURAP1L LAMA3 PDCD1LG2 G0S2 AXL TRIM36 CREB5 SYT1 PCSK5 ARMCX1 GPR156 HTR1D TRIO FGF5 SIPA1L1 FAM171A2 SPDL1 KCNA7 HSD17B2 DOK1 KCNJ6 STARD4 TUBA1A CTF1 PF4 AFAP1L1 DRAXIN TSPAN12 P3H3 SPP1 SRGN MICB HECTD2 ZFTA ADCY7 LTBP2 DLC1 NBPF9 SIX3 TWIST2 IL1B TRABD2A BACH2 ZSCAN26 MYO7B RAB32 CD68 CALHM5 EML1 LDLRAD4 ANTXR2 HDGFL3 PSMC3IP NOVA2 WIPI1 ZSCAN2 FLNC SACS DSCAM PTX3 ZNF853 NAGS FZD8 SPAG4 INSIG1 NDRG4 RAB23 ID3 CBX8 RAB3B SLAMF9 ARSB ABI3BP ADORA1 GRB10 B3GLCT PLOD2 CSF1 MMD RTN1 SUSD5 RAB9B CDH20 RRAS POPDC3 IGF2 CHST1 IFFO1 STXBP1 SHISAL1 LOXL2 CYP27C1 F2RL3 FTH1 SERPINA1 ZSCAN9 NEDD4 SULF1 NOG SPOCD1 FMNL1 TNFRSF10D FUT8 CD99L2 KCTD16 TLCD5 TANC2 SLC7A2 SMAD6 ENO2 KCNQ3 NES C11orf91 FYN NTM MMP2 DZIP1 CD1D MAGED2 CATSPER1 LYL1 PCDHGC3 ODAPH CDA PDGFA NREP ARHGEF28 ALCAM PLAUR ARRDC2 CDC42EP5 BOC HERC3 RUNX2 PLXNA2 PSG4 YKT6 PTPRE AFAP1L2 SULT1B1 GABRR2 VCAN ATOH8 EMILIN2 LTBP1 MAFF ATG16L2 TLL1 SDF2L1 GPAM SNED1 LOXL4 PTPRR DENND5B ADCY5 NOTCH4 PODXL EXT2 DHRS2 DRAM1 GDF11 RAP1GAP2 DUSP8 GPSM3 IGFL2 MEX3B CDH11 STX1B KDELR2 MICA ADAMTS7 ZNF365 ST3GAL1 S1PR5 CUX2 PGCKA1 TARS3 IGFL1 FBXO10 SPINDOC RAB3IL1 DLL4 TXNDC15 DNM1 SEMA6B ADGRG3 OCIAD2 FOXC2 GADD45B PDGFB CD226 FCER1G SYTL4 DSEL TSPAN2 RFLNB C5AR2 FBLIM1 KCNJ12 STRIP2 CPM PCNX4 LRRC66 RUNX3 KANK2 PCDHGB5 PIWIL4 SLC27A6 GAS6 SHROOM1 B4GALT6 TFPI ARID3A MGAM ASGR1 COL8A1 WIPF1 TMEM204 CACNA1E SPSB4 ZNF22 CCDC9B MSRB3 CD200 AADAT SMCO4 GABBR2 LCP1 FGFR1 AOX1 ADAM23 PTPN22 HMGB3 RASSF8 APBA2 CXCL1 SEMA7A GRM4 TMEM61 EVI2A TENM2 PTPRB IL6 CCNE1 CPNE5 DPYSL4 IL27RA S1PR2 NEK6 ARAP3 ARHGEF18 B4GALNT1 THBS1 GDA TSPYL4 LAPTM5 RUSC2 SMIM3 CTIF HIC1 GLIPR2 C3AR1 MMP9 NTN1 KBTBD11 ZCCHC18 LRP3 PINLYP SSC5D SKIL ROR1 SIRPA BCL2 ATAD3B CHPF2 XDH PHOSPHO1 ATP6V0A4 TENM4 BCAT1 FCRL6 KIFC3 LCE3E NBPF15 AKT3 SDC2 ANGPTL4 C1orf216 KIF21B ASPHD1 CNPY4 MAP1LC3A DEPP1 CERK FAM114A1 TMEM86A KIAA1755 FAT4 DDAH2 NPR2 IFNA1 CHGB ST3GAL2 CACNA1G APBB1 PTTG1IP CCDC74B TMEM92 BRSK1 PLXNA4 COQ10A ST3GAL4 HOXC5 FBXL2 RNF24 MT2A CNRIP1 SPATC1L P4HA2 ROBO4 APLP1 MCOLN1 MOXD1 SPSB1 DAB1 PINK1 NAV3 KRT81 SYDE1 LARP6 NECTIN3 YIPF5 CARMIL2 CMKLR1 KLHL25 PDE4B TYRO3 OSBP2 FAM50A NFKBIA IL13RA1 ADRA1B GBGT1 PRELID3A TRIM3 DYSF GLIS3 FRS3 PLEKHO2 PGF DNER AKAP12 MB21D2 CACNB1 MCF2 CYP27A1 MINAR1 ITGA1 CHST7 IL7R CLDN5 CSMD3 USB1 ADAM19 TNFAIP6 HS3ST3A1 CCBE1 CRP PLEK2 SEMA4C CTSB LY6K FAM167A TRPM2 MAP1S IFNE SHOX2 GAL3ST3 LRP8 TSPAN4 HECW1 POGLUT2 UAP1L1 CDK14 F2R

Column: 12864_2015_Article_1707.nxml--Human_TFs
Caption: specific time point. The list of genes in each cluster are shown in Table **8**  Gene list in each of the six clusters obtained from hierarchical clustering analysis of 249 genes upon stimulation by TNFα in epithelial and mesenchymal state. Each cluster corresponds to that in Fig. 6bSLC2A6SYNPOTLR2COL12A1FEZ1PID1MGLLSERPINE2LBHTNCMMP9IL7RLAMB3PIK3IP1NAMPTITGA5DNERGPR176TGM2JPH2COL27A1STC2FSTL3SOX4DUSP1ST3GAL1FADS3BHLHE40RHOBSPRY4AKAP12ANGPTL4DLC1THBS1SEMA7ANNMTICAM1XBP1CXCR7MSCCXCL1CSF3ZC3H12AINHBASERPINA1EDN1G0S2LOC284454BMP2DKK3DKK1SMAD7PTPREF2RTNFRSF12ATNFRSF10DZBED2NEDD9EMP3GFPT2MRASAFAP1L1IL1R1TLR4MLPHCCBE1IGFL1HRH1AOX1MARCKSL1CHST2SERPINE1KCNJ12MCAMPRSS23
Genes (6): VDR ELF1 ETS1 HOXC9 FOXP3 KDM6A

Column: 12864_2015_Article_1707.nxml--Cluster_A
Genes (18): HCAR3 SPRR2D NCOA7 HCAR2 TNFAIP8 RNF19B ITPKC IL1RN GBP1 SDC4 NR4A1 FOSB BTG2 ARL5B TNFSF15 GATA6 SERPINB2 IRF1

Column: 12864_2015_Article_1707.nxml--Cluster_B
Genes (54): SLC2A1 HR MAT2A AP5B1 DST STK40 FBXW7 DUSP6 ATOSA TIPARP CYP1B1 PRAG1 PIM1 FOSL1 GADD45A ALDH1A3 BCL10 NAB2 C1orf116 HAS3 LRIG1 TSC22D1 ERRFI1 PHLDA1 RESF1 SLITRK6 CYP1A1 AQP3 TRIB1 HBEGF EREG RAP2B SESN3 SRF TGIF1 TCF4 FAM110C IFFO2 KRT15 WEE1 EGR1 ZNF462 EMP1 GJB2 DUSP5 CALML3 SPRY2 PHLDA2 CKB AKR1B10 EGR3 OVOL1 MAP3K14 IL6R

Column: 12864_2015_Article_1707.nxml--Cluster_C
Genes (6): IKBKE CSF1 TNFAIP2 SLC39A8 DRAM1 SNCAIP

Column: 12864_2015_Article_1707.nxml--Cluster_D
Genes (64): RHCG CD74 LYPD3 PSMB9 WFDC2 BBOX1 IFI27 CXCL10 SPRR1A PSTPIP2 MX1 SERPINA3 TRANK1 IFI6 S100A8 BIRC3 PARP14 TAP1 LPAR6 SRD5A1 LRRC8D CXCL16 RIGI GBP2 C1orf226 UBE2L6 APOL6 C1R PRODH ALDH2 PSMB10 IFIT3 SCNN1G ITGB8 MUC1 ANKRD33B SERPINB1 OAS3 GCLC TYMP STARD5 PRSS8 PI3 TGM1 SLC6A9 CDC42EP4 HLA-F IFIH1 MMP28 PRKAG2 KRT6B PIM3 SLPI CDKN1C SFTPD STAP2 SQOR SGPP2 DHRS3 ISG15 ASS1 OAS2 OAS1 CLDN1

Column: 12864_2015_Article_1707.nxml--Cluster_E
Genes (19): NKX3-1 IL1B NUAK2 TNFAIP6 NFKBIA PTX3 NFKBIE CXCL8 IL1A CXCL3 PLAUR CSF2 MAFF IL6 TNFAIP3 TNF LIF NFKBIZ CXCL2

Column: 12864_2015_Article_1707.nxml--Cluster_F
Genes (74): ICAM1 JPH2 TLR4 SEMA7A MARCKSL1 NEDD9 IL1R1 IGFL1 PRSS23 COL12A1 MCAM CXCL1 DLC1 TNFRSF10D SMAD7 ST3GAL1 XBP1 MLPH AFAP1L1 NNMT THBS1 PIK3IP1 INHBA PID1 TNFRSF12A NAMPT SLC2A6 DKK1 MMP9 PTPRE COL27A1 DUSP1 SERPINA1 CCBE1 TLR2 MGLL DNER FEZ1 ACKR3 AKAP12 MRAS ZC3H12A MSC STC2 GFPT2 LAMB3 GPR176 SPRY4 KCNJ12 ANGPTL4 IL7R ZBED2 ITGA5 EMP3 SOX4 BMP2 HRH1 F2R RHOB CHST2 G0S2 AOX1 FSTL3 CSF3 SYNPO EDN1 SERPINE2 FADS3 DKK3 TGM2 LBH SERPINE1 TNC BHLHE40

Column: 12864_2015_1707_MOESM10_ESM.xlsx-lrtM3_T12PvT1Pbon00001Fc2x-Genes
Genes (158): USP54 COXFA4L3 NFKBIA CYP1B1 DISP3 NR4A3 FOXQ1 SERPINB2 CD69 IL32 MEX3B CXCL1 FOSB DPP4 LIF IL15 NGF TNF CDCA7L IRF1 CCL20 TNC PDZK1IP1 DTX4 IL1B NOCT BDNF RND3 GPR84 CSF2 CBLN3 DTX2 SFXN2 HDAC9 BIRC3 ID1 IL20 TYMP HBEGF BORCS6 BDKRB1 GADD45B CXCL3 EGR1 SCNN1G IL7 CFB ADORA2B SLC39A8 SLC41A2 CD83 FBXO2 TIFA DRAXIN KYNU FGF5 AQP9 LAMA3 ITGB8 DUSP2 C3 GAS1 CCNE2 IL7R PCDH9 CGNL1 PDGFRL ABTB2 IER3 SLC6A7 BBC3 PPP1R15A TNFAIP6 SLAMF8 PDE4B SLC7A2 CLDN5 CARD14 EBI3 UNG KRT34 RND1 SLC8B1 UNC13A PLA2G4C CCL2 BCL2A1 TAP1 ACOD1 CXCL8 RETREG1 GEM CDC6 NLRP3 HCAR2 SGPP2 PTX3 IL1A RGS16 HCAR3 WFDC2 BTG2 GINS2 SEMA6D CDCA7 GBP4 MRGPRX4 NKX3-1 CTSS IL1RN CD274 HSD11B1 CNKSR3 IL4I1 RBM43 IKBKE VNN1 DUSP6 CD70 MMP3 C1QTNF1 SAMD14 CPAMD8 MAN1A1 IL36G DCLK1 ACKR3 CXCL2 IQGAP2 PPP1R3D EGR3 EFNA1 PLK2 PRSS8 RRAD BEST4 PTGS2 FRAT1 SEMA4A IL6 FOSL1 IFIH1 SIX2 NFKBIZ COL8A1 AEN TOB1 SNAI1 ISL2 CD82 TNFAIP3 MMP9 ARRDC2 DAPP1 MGLL BMF MTSS1 HEPHL1

Column: 12864_2015_1707_MOESM10_ESM.xlsx-lrtM3_T12PvT1Pbon00001-Genes
Genes (219): SDC4 MSC RGS16 APOL6 C1orf226 IRF1 KCTD11 IL15 SFXN2 EFNA1 CLDN5 NKX3-1 NOP16 DKC1 SLC7A2 YPEL2 PDE4B CGNL1 MCM10 PLAU RCAN1 SIX2 MTSS1 IL1A TPRA1 FBXO44 ID1 PCDH9 EBI3 CHAF1B IL7R BMF CBLN3 CXCL1 FAM216A ACKR3 CLMN IL36G LIF HEPHL1 LYPD6 SLC41A2 DCLK1 MCM3 CCL2 AEN DRAXIN RFC3 CARD14 A4GALT NGF MMP9 CD82 REPS2 LAMA3 KYNU CXCL3 GEM SLAMF8 FTH1 PLD1 HDAC9 MAN1A1 PTGS2 IFIH1 CD70 PTX3 CSF2 DTX4 BDKRB1 RND1 SNAI1 GADD45B TNIP1 GAS1 IL6 PPP4R4 MMP3 DUSP2 CPAMD8 CCNG2 TOE1 CYP1B1 FBXO32 ALDH1B1 TYMP SEMA6D SLC6A7 HBEGF GSAP CDC25A DISP3 IQGAP2 CXCL2 HAPLN3 CDCA7L EXO1 SEMA4A PLA2G4C IL1RN RETREG1 CXCL8 DUSP6 RSRP1 COXFA4L3 FBXO2 DPP4 SLC8B1 WDR76 HCAR2 UNC13A SLC39A8 BORCS6 FOXQ1 BIRC3 PPIF CNKSR3 SERPINB2 NOCT VNN1 TNFAIP3 BCL2A1 NIP7 CCNE2 TNF CFB IKBKE NLRP3 HCAR3 DTX2 PDGFRL GINS2 P2RY6 TAP1 INSC UNG CD83 CDC6 SAMD14 CD69 AQP9 SCNN1G PLK2 GINS1 CTSS EGR3 C1QTNF1 IL4I1 TIFA EGR1 NR4A3 GPR84 FOSB PPP1R15A DTL IL1B MCM6 SDC2 HSD11B1 TSR1 MYC RND3 KRT34 TOB1 MEX3B DENND3 STARD10 CD274 SGPP2 EXOSC2 RRAD CSRNP1 MRGPRX4 FOSL1 ARHGEF16 ITGB8 PPP1R3D CCL20 IL32 BEST4 NFKBIZ ARRDC2 CNGB1 ACOD1 IER3 RBM43 DAPP1 TIPE1 IL20 FRAT1 USP54 CDCA7 ISL2 FGF5 POLR1G NFKBIA BTG2 BBC3 FRAT2 WFDC2 TNFAIP6 PDZK1IP1 GBP4 ORC6 MGLL ADORA2B LIMD2 COL8A1 ABTB2 C3 TNFRSF14 SPTLC3 TNC IL7 TYMS METTL1 BDNF EPB41 PRSS8

Column: 12864_2015_1707_MOESM10_ESM.xlsx-lrtM3_T12PvT1Pbon01-Genes
Genes (402): PHLDA3 ORC1 FEN1 PPP4R4 MMP9 PDGFRL TNFSF8 TNFSF15 SCNN1G PGLYRP4 REPS2 MCM3 NOP16 HCAR3 RGS2 A4GALT CDC6 NOD2 TRIB1 METTL1 BBOX1 LAD1 CDCA7L RAD51 ACSS1 CHAF1B LYPD6 ABTB2 TOB1 BIRC3 STAT4 AXIN2 EFNB2 SLC6A7 ACOD1 MTSS1 FRAT2 FRAT1 BLOC1S3 GINS3 EXO1 CCNG2 STARD5 CD274 DUSP2 RASSF7 LURAP1L IL20 C8B DLL1 PRIM1 ABTB1 TNF PARP10 SPRR1B PTX3 ERVMER34-1 CDCA7 MCM2 NGF MOCOS TSR1 MRGPRX4 POU2F2 FAM216A COXFA4L3 RRM2 SPTLC3 RBM43 HCAR2 GADD45B CXCL6 SLC35E2B SH3RF2 RND3 HLA-B SLAMF8 PARP14 IL23A GAS1 SEMA6D COA7 SEMA3C HAPLN3 IL15 BBC3 CA12 AUNIP MCM6 NTN1 ZBTB7B DCLK1 SLC7A7 CTPS1 FAM111B PCDH9 HBEGF BCL2A1 PPIF IKBKE GID4 ZWINT DENND3 CXCL3 IGSF3 CFB CC2D2A SGPP2 TAPBP EPB41 RDH16 TPRA1 TRIB2 MMP3 SLC22A23 TNC FARSB VNN1 CD82 CSF3 IQGAP2 CLIP2 CCL2 POLE3 IFIH1 RSRP1 SULF1 BZW2 MTHFD1 OTUD1 PADI1 FBXW10B DRAXIN APOL1 MGLL CD69 ZBTB46 TLE1 FGF5 EFEMP1 SLC39A8 ABR SERPINB8 NOP56 TSEN2 TNFRSF14 FOSL1 CSF2 EGR3 MAF CARD14 PPP1R15A RFC2 CLDN5 MYC PDE4DIP NIP7 POLE2 NR2C2AP NR4A3 EREG HPDL SRGAP3 IER3 PTGS2 SH3RF3 PAICS BEST4 IRF1 BDKRB1 DUSP6 IL32 SLFN13 HDAC9 POLR1E KRT34 RCAN1 CCL20 C3 CXCL16 IL6 DTX4 C1QTNF1 GRAMD1B LIMD2 SEMA4A ABHD11 GBP4 SH3PXD2B CNKSR3 LCN2 CCNE2 RFC3 RNASE13 LCP2 MRTO4 NFKBIA ADORA2B FTH1 BHLHE40 PNO1 SIK1 TFEB EFNA1 CTSS KLHL24 RNF207 GINS2 GEM CLMN PDE4B ATF3 GRB7 HES1 ARRDC2 PPP1R3D ZNF799 PLD1 ALDH1B1 IL7 EHF PDZK1IP1 RRS1 FBXO2 FOXQ1 PDZD2 YPEL2 B3GALT4 SERPINE2 SERPINB2 TAP1 RRAD CSRNP1 IL36G PARP12 JPH2 SDC2 ADAM8 SFXN2 LAMA3 SESN2 SLC7A2 ARHGEF28 CYP1B1 RND1 RP1 TRANK1 MYLK SLC8B1 UNG BDNF ZBED8 P2RY6 DTL S1PR5 CDC25A SLC41A2 PLA2G4C GSAP ATOSB XBP1 DKC1 TMEM132A TNFAIP6 SFXN4 BORCS6 SLC16A2 WWC1 WFDC2 PPM1H FBXO44 DCUN1D3 TMEM171 CXCL2 HEPHL1 ITGB8 PLAU ID1 NKX3-1 YRDC APOL6 DISP3 CIMAP1B MKNK2 CENPQ ORC6 GPR84 PPARG CPAMD8 ISL2 PGPEP1 EXOSC2 TOE1 IL22RA1 SAMD14 CGNL1 NOLC1 CD70 NOCT KYNU LIF BTN3A1 FRS3 IL7R NLRP3 MEX3B RCL1 ABAT GNRH1 TAPBPL TP53INP1 DPP4 TNIP1 CNTNAP3 NFKBIZ UMPS SIX2 ZNF319 CBLN3 TLR2 SDC4 FOSB CCDC80 CXCL8 PDSS1 MTHFR TMEM97 C1R WDR76 TCF19 GINS1 MCM4 IL1B EGR2 DTX2 AEN RGS16 TYMS EBI3 MAN1A1 SNAI1 ARHGEF16 ANKK1 UNKL IL1RN DNASE1L2 LGALS9 TIFA IL4I1 ZNF622 ZXDB CD83 BTG2 GADD45A EHD1 STARD10 KLF2 LUM ROBO4 RELB DAPP1 TNFAIP3 POLR1G SCNN1B EGR1 PLCB2 CPEB2 HSD11B1 RETREG1 ACKR3 C1orf226 ZNF786 PRSS8 CREBRF CNGB1 IL36R BMF ANKRD1 B3GNT4 C5AR2 USP54 RASSF10 MSC PLK2 AQP9 INSC DHX58 ABCG1 TYMP PIK3IP1 ELAVL2 C1S COL8A1 FBXO32 TIPE1 MCM10 KCTD11 CXCL1 PTHLH GOLGA7B UNC13A IL1A

Column: 12864_2015_1707_MOESM8_ESM.xlsx-lrtM3_T1PvCPbon00001FC2x-Genes
Genes (129): BBC3 DUSP5 FAM110C RND1 IL7R ZNF441 SERPINB2 ICAM1 INHBA SOX9 CD83 GBP2 DUSP2 NFKBIA CXCL3 HCAR2 RETREG1 MAP3K8 DUSP4 CXCL2 STX11 BIRC3 NET1 NUAK2 N4BP3 RND3 SOD2 IER5L CYP1B1 GEM GNRH1 G0S2 PTGER4 ID1 DLL4 PLAU TIFA SLITRK6 SERPINB4 CXCL10 BCL2A1 FUT1 SERPINA3 GPR84 BDKRB1 SDC4 PTX3 CCL20 OLR1 FOS MMP3 IL23A EHD1 DEPP1 LYPD3 ACKR3 MYC CXCL1 TNFAIP6 IL6 ZC3H12A SLPI RNF144B CSF2 BTG2 RCAN1 NR4A3 MRGPRX3 SLC6A7 NOS1AP CSF3 NKX3-1 NLRP3 NFKBIZ TRAF1 LTB CXCL8 IL1A HBEGF TCIM HES1 IER3 SERPINB3 ACOD1 TNFAIP8 GADD45B RGS2 IL32 MEFV PI3 KRT6B CEBPD KPLCE SNAI1 TNFAIP3 PRDM1 COXFA4L3 IL20 NOCT RNF19B C3AR1 REM1 CLEC4E IRF1 STARD5 PDE4B PNRC1 NFKBIE MRGPRX4 IL1RN CCL2 EFNA1 IL1B ZFP36L2 TNFAIP2 HCAR3 CD69 TNF TNNI2 MSC RBM43 FOXQ1 PIM3 CXCL5 IL36G NINJ1 PLK2 CFB LIF

Column: 12864_2015_1707_MOESM8_ESM.xlsx-lrtM3_T1PvCPbon00001-Genes
Genes (145): IL36G IL23A MSC PDGFA NOS1AP GBP2 SERPINB3 ZNF441 RETREG1 SERPINB4 DLL4 TNFAIP3 IL32 IL1RN CD83 SOX9 CXCL5 CSF2 IL1B KRT6B CCL2 REM1 IL7R GEM SNAI1 C3AR1 PTGER4 TCIM SLC20A1 IL20 ACKR3 ADRB2 SOD2 PLAU PLK2 BCL2A1 BBC3 SLITRK6 BIRC3 CSF3 RNF19B ICAM1 TNF ID1 CFB SDC4 DUSP16 PRDM1 HCAR2 RBM43 NFKBIA DEPP1 SERPINA3 MRGPRX3 NUAK2 ZNF436 CXCL8 DUSP5 HOXB2 RNF144B INHBA COXFA4L3 SLPI GNRH1 ARL4A PI3 CXCL10 OLR1 CXCL3 NFKBIZ STX11 NR4A3 PIM3 TRAF1 NET1 FUT1 NOCT MMP3 LTB G0S2 PTX3 RND3 IER5L EHD1 TNNI2 MEFV MAP3K8 RCAN1 TNFAIP6 SLC6A7 FOXQ1 SERPINA1 CCL20 CEBPD PDE4B ACOD1 ZC3H12A THSD1 PNRC1 CD69 MYC ZFP36L2 DUSP4 PHLDA1 BTG2 HBEGF HCAR3 IER3 LYPD3 IL6 IL1A CLEC4E BDKRB1 TIFA CXCL1 TNFAIP2 IRF1 CXCL2 FLRT3 RGS2 N4BP3 GADD45B DUSP2 NFKBIE NLRP3 DUSP10 RND1 EDN1 FOS GPR84 STARD5 EFNA1 PPP1R15A LIF TNFAIP8 NINJ1 HES1 MXD1 NKX3-1 FAM110C KPLCE DDIT4 CYP1B1 MRGPRX4 SERPINB2

Column: 12864_2015_1707_MOESM8_ESM.xlsx-lrtM3_T1PvCPbon01-Genes
Genes (210): C1QTNF1 MIDN CXCL10 CAPRIN2 TIPARP STX11 MAP3K8 ACOD1 FAM110C NKTR EHD1 ICAM4 FLRT3 TENT5A SEMA7A IL32 PPP1R3B ARL4A RNF19B TNFAIP8 SLC6A7 BIRC3 CXCL2 PNN GEM HBEGF SERPINB2 SWT1 RNF144B MRGPRX3 BCL2A1 NPHP3 PDGFA SAA2 NOCT PTX3 TIFA MYC SDC4 RND3 PPP1R15A COXFA4L3 CXCL5 CD69 SERPINB3 MSC NFKBIE DUSP16 ZNF107 EFNA1 HOXB2 BTN2A2 SPRY4 NINJ1 OLR1 AGER ZNF354B DEPP1 ARHGEF3 ACKR3 TNFAIP3 HCAR2 NR4A3 C3AR1 ZNF441 PRDM1 EGR1 GPM6B ARRDC3 ZNF57 NOS1AP SOX9 SERPINB4 BLOC1S3 IL20 SLC30A1 KPLCE CFAP44 EDN1 IL1RN ARTN GPR84 CCL2 IER5L MXD1 RND1 TNFAIP2 CXCL3 CSF2 GNRH1 PNRC1 IER3 PI3 NET1 MMP3 ZC3H12A NRG4 SLITRK6 VEGFA G0S2 PLK2 MROH6 ADRB2 SERPINA3 FUT1 TNFAIP6 NUAK2 CSF3 C15orf62 CXCL8 DUSP2 IFNGR2 ZFP36L2 SLPI DLL4 ANKRD36B IL1B CXCL6 STAC3 ZNF331 SERPINB8 TMEM171 ANGPTL4 RCAN1 BDKRB1 SOD2 ICAM1 LTB RGS2 ZNF436 CD70 XBP1 MEFV NEIL1 IL36G DUSP5 TNF LTA RETREG1 CCL20 CFB SLC23A3 BCL6 THSD1 HCAR3 CXCL1 BBC3 MRGPRX4 SERPINA1 NAPB LYPD3 PLAU GCH1 STARD5 NFKBIA PHLDA1 IL6 TCIM RBM43 KRT6B GADD45B FOS AMY2B FOXQ1 TRAF1 HES1 KCNAB3 CEBPD TNNI2 ADRB1 DUSP10 MYSM1 TWIST1 SLC25A27 BTG2 CYP1B1 SLC20A1 PIM3 IL1A PTGER4 INHBA GBP2 SIX2 NKX3-1 IL23A N4BP3 LIF NLRP3 NFKBIZ ID1 CD83 IL11 STX1B DDIT4 TFAP2C CCDC146 PDE4B CSF1 MC1R SNAI1 DUSP4 TOB1 CLEC4E GPR132 KLF6 IRF1 REM1 USPL1 IL7R C8orf58
